Paper: PMC7870233
Gene lists read by software from the paper's tables and supplementary files (Rummagene). Names were converted to human gene symbols, whatever the organism studied; row order is not kept.

Column: medi-100-e23207.nxml--Gene_symbol
Caption: of children with LTBI and TB. ROCs analysis showed that 15 hub genes including TLR**2**  Diagnostic value of top 15 hub genesTLR2FPR2MMP9MPOCEACAM8ELANECTLA4FCGR1ASELPARG1GNG10HPLCN2LTFADCY3
Genes (15): CEACAM8 MPO GNG10 CTLA4 ARG1 ELANE FCGR1A TLR2 HP MMP9 SELP LTF ADCY3 FPR2 LCN2

Column: medi-100-e23207-s001.docx-0-Gene_symbol
Caption: Supplemental Digital Content
Genes (251): PSG9 DEFA4 BPGM CLEC1B AIM2 MYOF CEACAM8 H3C4 MGAM MCTP1 PTPN20 LACTB MANSC1 TLR2 HPSE C1QC ARG1 PLXDC2 FCGR1A CR1 SFI1 TGM2 AKAP19 LMNB1 TDP1 SLC26A8 H4C5 MTMR3 CTLA4 RFX2 MAPK14 CKB CASP5 CCR9 NAMPT H2AC19 GALNT14 KLF12 CLEC4E GPR141 NFIB SMN1 SMARCD3 PSTPIP2 HRK BCAS4 SIGLEC5 MATK TRABD2A ADGRG3 TUBA8 ECM1 NOG EFNA1 C1QB CACNA1E B3GLCT OLIG1 XK PLSCR1 H2AC18 AQP10 GP6 MAP1A RBM47 ZNF438 PPP1R3B ZNF823 C2 MPO SOCS3 CACNG6 TNFAIP6 IFIT3 VNN1 CD8B RHCE GBP6 TLE2 DISC1 PLOD2 PRR16 NTN3 DEFA3 PFKFB2 REPS2 H4C8 B4GALT5 GEMIN8 GLUL SLC6A12 TMT1B KIF1B FAM241B GOLGA7B EPHB6 FHIT CREB5 F2RL1 HEPACAM2 TRIM6 ABLIM3 ALPL LRRK2 ZDHHC19 ZNF589 ID3 STEAP4 LHFPL2 HCAR2 SERPINA1 TMEM8B KCNJ15 TFPI APOL6 AK4 PSG3 CEACAM6 AZU1 LGALSL GPER1 IL18R1 MCEMP1 SELP CEACAM1 FMNL3 SIPA1L2 SERPING1 LCN2 DPH7 BPI PKD1 LILRA6 GRAP CLC DTX3 TMEM204 MAP3K20 CDKN1C P2RY14 EEIG1 OPLAH PYROXD2 PXMP4 EPHA4 GASK1B GBP5 GBP1 TBC1D19 PASK CYP1B1 GPR84 ELANE GZMK HP GNG10 ETV7 TNFRSF21 FCGBP GK OLR1 SIRT4 CCR3 BMX IL23A PDE9A MAN1C1 GRAMD1B PPP2R3A DYSF CARD16 FPR2 MUC1 LTF RTBDN SLC2A14 KREMEN1 TCF7 ITGA2B APOL1 SMPDL3A RYR1 SHISAL2A TSEN54 SLC22A4 MYL9 TPPP3 PTGDR2 NAIP S100A12 SV2A RPS6KA2 NECTIN2 PDLIM7 SCML4 GPR183 TMEM88 CLEC4D ANO9 COL17A1 PORCN NELL2 BATF2 SPNS3 SIRPG HCAR3 FHIP2A MEGF9 FBLN5 OLIG2 TNFRSF25 ZNF77 TECPR2 LRG1 HTR3A NCR3 SOD2 ADM LIN7A LRRN3 ANXA3 ANKRD22 DNAJC25-GNG10 TLR5 IRAK3 TYSND1 RHD MMP9 P2RY13 TCN2 NMT2 TASP1 CRISPLD2 LIMK2 PRDM1 ITGB3 ACSL1 SAMD14 WDFY3 HORMAD1 SLC16A10 FCGR3B SORT1 RAB6B NRCAM ACKR3 ZNF74 INTU ADCY3 CLEC5A DEFA1B
